Paper: PMC9087829
Gene lists read by software from the paper's tables and supplementary files (Rummagene). Names were converted to human gene symbols, whatever the organism studied; row order is not kept.

Column: fneur-13-861585.nxml--Unnamed_0
Caption: the disease course reveals other clinical features that allow the exclusion of the diagnosis (**Table 2**)  Genes rarely associated with PSP phenotype of monogenic originATX3GBAATN1LRRK2TBK1TARDBP
Genes (6): ATN1 ATXN3 GBA1 LRRK2 TARDBP TBK1
